Paper: PMC9718398 (part 3 of 9)
Gene lists read by software from the paper's tables and supplementary files (Rummagene). Names were converted to human gene symbols, whatever the organism studied; row order is not kept.

Column: pgen.1010495.s006.xlsx-XRCC2_BioID-PreyGene
Genes (2316): AAAS, AAR2, AARS1, AARS2, AASDHPPT, AASS, ABCA13, ABCA3, ABCB1, ABCB10, ABCB7, ABCD3, ABCE1, ABCF1, ABCF2, ABHD11, ABHD12, ABHD14B, ABHD6, ACAA2, ACACA, ACACB, ACAD9, ACADM, ACADSB, ACAT1, ACAT2, ACIN1, ACLY, ACO2, ACOT7, ACOT8, ACOT9, ACP1, ACSF3, ACSL3, ACSL4, ACTN1, ACTN4, ACTR1A, ACTR2, ACTR3, ADAM10, ADAR, ADD1, ADD3, ADGRE5, ADNP, ADPRS, ADRM1, AFDN, AFF4, AFG2A, AFG2B, AFG3L2, AGFG1, AGK, AGPAT1, AGPS, AHCTF1, AHCY, AHCYL2, AHNAK, AHSA1, AIFM1, AIMP1, AIMP2, AK1, AK2, AK3, AK6, AKAP1, AKAP8L, AKT1, AKT2, ALDH18A1, ALDH2, ALDH3A2, ALDH4A1, ALDH7A1, ALDOA, ALDOC, ALYREF, AMFR, ANAPC1, ANAPC4, ANAPC7, ANK3, ANKFY1, ANKH, ANKHD1-EIF4EBP3, ANKRD18B, ANKRD28, ANLN, ANO2, ANP32B, ANP32E, ANXA1, ANXA11, ANXA2, ANXA4, ANXA5, ANXA6, ANXA7, AP1B1, AP1G1, AP1M1, AP1S1, AP2A1, AP2A2, AP2B1, AP2M1, AP3B1, AP3D1, AP3M1, AP3S1, APBB1, APEX1, API5, APLP1, APOB, APOOL, APPL1, APRT, AQR, ARAF, ARCN1, ARF1, ARF4, ARF5, ARF6, ARFGAP1, ARG1, ARHGAP17, ARHGDIA, ARHGEF1, ARHGEF12, ARHGEF2, ARID1A, ARID2, ARID3A, ARID3B, ARL1, ARL6IP4, ARL6IP5, ARL8B, ARMC6, ARPIN-AP3S2, ASCC3, ASH2L, ASNS, ASPH, ASS1, ATAD1, ATAD2, ATAD2B, ATAD3A, ATAD3B, ATAD3C, ATG4B, ATG7, ATG9A, ATIC, ATP12A, ATP13A1, ATP1A1, ATP1A3, ATP1B3, ATP2A2, ATP2B1, ATP2B4, ATP5F1C, ATP5MC3, ATP5MF-PTCD1, ATP5MG, ATP5PB, ATP5PD, ATP5PO, ATP6AP2, ATP6V1A, ATP6V1B2, ATP6V1H, ATRX, ATXN10, ATXN2, ATXN2L, AUP1, AURKAIP1, AURKB, AUTS2, BABAM1, BABAM2, BAG2, BAIAP2L1, BANF1, BASP1, BAZ1A, BAZ1B, BAZ2A, BCCIP, BCKDHA, BCL11A, BCLAF1, BCOR, BCORL1, BEX3, BID, BLM, BLVRA, BLVRB, BMI1, BMS1, BOD1L1, BOP1, BPTF, BRAT1, BRCA2, BRD2, BRD4, BRI3BP, BRIX1, BRPF1, BSG, BTAF1, BTF3, BUB3, BUD13, BUD31, BYSL, C11orf58, C17orf75, C1QBP, C1orf35, C6orf120, CACNA1D, CACYBP, CAD, CALR, CALU, CAMK2B, CAMK2D, CAND1, CAND2, CANX, CAP1, CAPN1, CAPNS1, CARS2, CASP14, CASZ1, CAT, CBL, CBS, CBX1, CBX2, CBX3, CBX4, CBX5, CBX8, CC2D1A, CCAR1, CCAR2, CCDC47, CCDC71, CCNC, CCNK, CCNT1, CCT2, CCT3, CCT4, CCT5, CCT6A, CCT7, CCT8, CDC23, CDC37, CDC42, CDC5L, CDC73, CDCA2, CDCA8, CDIPT, CDK1, CDK11A, CDK12, CDK13, CDK2, CDK4, CDK5, CDK5RAP1, CDK9, CDKN2A, CDKN2AIP, CDS2, CDSN, CEBPZ, CENPC, CENPE, CENPV, CEP170, CEPT1, CETN2, CFAP20, CHAF1A, CHAF1B, CHAMP1, CHCHD2, CHCHD3, CHD1, CHD1L, CHD3, CHD4, CHD7, CHD8, CHEK1, CHERP, CHGB, CHMP4B, CHMP5, CHORDC1, CHTF18, CHTOP, CIAPIN1, CIC, CIRBP, CIZ1, CKAP2, CKAP4, CKAP5, CKB, CLCC1, CLEC4F, CLIC1, CLIC4, CLINT1, CLK3, CLK4, CLN6, CLN8, CLPB, CLPP, CLPTM1, CLPTM1L, CLPX, CMAS, CMPK1, CMTR1, CNDP2, CNIH4, CNN3, CNOT1, CNOT10, CNOT11, CNOT2, CNOT3, CNOT7, CNP, COASY, COG3, COG4, COIL, COL6A1, COL6A5, COLGALT1, COPA, COPB1, COPE, COPG1, COPG2, COPS2, COPS3, COPS4, COPZ1, COQ5, COQ8A, COQ8B, CORO1B, CORO7, COX15, COX17, COX4I1, COX5B, COX6A1, COX7A2, COXFA4, CPNE1, CPNE3, CPSF1, CPSF2, CPSF3, CPSF4, CPSF6, CPSF7, CPT1A, CPVL, CRK, CRKL, CRNKL1, CRTAP, CRYZ, CS, CSDE1, CSE1L, CSK, CSNK1A1, CSNK1E, CSNK2A1, CSNK2A2, CSNK2B, CSRP2, CSTF2, CSTF3, CTBP2, CTNNB1, CTNNBL1, CTNND1, CTPS1, CTR9, CTSB, CTTN, CUL1, CUL2, CUL3, CUL4B, CUL5, CUX1, CWC15, CWC22, CYB5R3, CYFIP1, CYFIP2, CYP51A1, CYRIB, DAD1, DARS2, DAZAP1, DBNL, DCAF1, DCAF7, DCLK1, DCP1A, DCPH1, DCTN1, DCXR, DDAH1, DDOST, DDX1, DDX10, DDX11, DDX18, DDX19A, DDX19B, DDX20, DDX21, DDX23, DDX24, DDX27, DDX39A, DDX39B, DDX3X, DDX41, DDX42, DDX46, DDX47, DDX50, DDX52, DDX54, DDX55, DDX56, DDX6, DEK, DENND6A, DERL1, DERL2, DES, DFFB, DHCR24, DHCR7, DHFR, DHPS, DHRS7B, DHX16, DHX29, DHX30, DHX33, DHX37, DHX38, DHX40, DHX8, DIAPH1, DIDO1, DIMT1, DIS3, DISC1, DKC1, DLAT, DLD, DLST, DMAP1, DNAAF5, DNAH14, DNAJA3, DNAJB11, DNAJC10, DNAJC11, DNAJC21, DNAJC7, DNM1, DNM1L, DNM2, DNMBP, DNMT1, DNMT3A, DNTTIP2, DOCK7, DOCK9, DOLPP1, DOT1L, DPM1, DPM3, DPY30, DPYSL2, DRG1, DRG2, DROSHA, DSC1, DSC3, DSG1, DSP, DSTN, DTD1, DTNB, DUS3L, DUT, DVL2, DYM, DYNC1H1, DYNC1I2, DYNC1LI1, DYNC1LI2, DYNC2H1, DYNLL1, DYNLRB1, DYNLT1, E2F6, EARS2, EBP, ECD, ECH1, ECHS1, ECI2, ECPAS, EDC3, EDC4, EED, EEF1A2, EEF1E1, EEF2, EFTUD2, EGLN1, EHD4, EHMT1, EIF1AY, EIF2AK2, EIF2B3, EIF2B4, EIF2B5, EIF2D, EIF2S2, EIF2S3, EIF3A, EIF3B, EIF3C, EIF3D, EIF3E, EIF3F, EIF3G, EIF3H, EIF3I, EIF3L, EIF3M, EIF4A1, EIF4A2, EIF4A3, EIF4E, EIF4E2, EIF4G1, EIF4G2, EIF4H, EIF5, EIF5A, EIF5B, EIF6, ELAVL1, ELF2, ELMO2, ELMOD2, ELOA, ELOC, ELOVL1, ELOVL4, ELP1, ELP3, ELP4, EMC1, EMC3, EMD, EMG1, EMSY, ENAH, ENO1, ENSA, EP300, EP400, EPB41, EPB41L2, EPB41L3, EPB41L5, EPHA2, EPPK1, EPRS1, ERAL1, ERAP2, ERCC3, ERCC4, ERCC6L, ERGIC2, ERH, ERLIN1, ERLIN2, ERO1A, ESF1, ESRP2, ESRRA, ESYT1, ESYT2, ETF1, ETFA, EWSR1, EXOC2, EXOC3, EXOC4, EXOSC10, EXOSC2, EYA3, EZR, FABP5, FADS2, FAF2, FAHD1, FAM111B, FAM120A, FAM169A, FANCD2, FANCI, FAR1, FARP1, FARP2, FARSA, FARSB, FASN, FASTKD2, FASTKD4, FASTKD5, FAU, FBL, FBRSL1, FBXO17, FBXO7, FDPS, FDXR, FEN1, FHL1, FHL3, FIBP, FIP1L1, FKBP3, FKBP4, FKBP8, FLAD1, FLII, FLNB, FLOT1, FLOT2, FLYWCH2, FMR1, FOCAD, FOXC1, FOXK2, FRYL, FSCN1, FTSJ3, FUBP1, FUBP3, FUS, FXR1, FXR2, FYN, FYTTD1, G3BP1, G3BP2, G6PD, GAK, GALK1, GANAB, GAPDH, GAPVD1, GART, GATAD2A, GATAD2B, GATB, GBF1, GCAT, GCDH, GCLM, GCN1, GDI2, GEMIN4, GEMIN5, GFM1, GFM2, GFPT1, GIGYF2, GIT2, GK, GLMN, GLO1, GLRX3, GLS, GLUD1, GLYR1, GMPPA, GMPS, GNA11, GNA13, GNAI2, GNAI3, GNAQ, GNAS, GNB4, GNL1, GNL2, GNL3, GNL3L, GOLPH3, GORASP2, GPATCH1, GPHN, GPHRA, GPI, GPR180, GPS1, GPT2, GPX1, GRAMD1A, GRPEL1, GRSF1, GRWD1, GSE1, GSK3A, GSK3B, GSPT1, GSPT2, GSTK1, GTF2A1, GTF2E2, GTF2F2, GTF2I, GTF3C1, GTF3C2, GTF3C3, GTF3C4, GTF3C5, GTPBP1, GTPBP4, GUK1, GULP1, GXYLT1, GYS1, H1-0, H1-1, H1-3, H2AC19, H2AC7, H2AC8, H2AJ, H2AX, H2AZ1, H2BC13, H2BC26, H2BC5, H3-3A, H3C13, H3C7, H4C11, HACD2, HACD3, HACL2, HADH, HADHA, HADHB, HARS1, HAT1, HAUS5, HAX1, HCFC1, HDAC1, HDAC2, HDAC6, HDGF, HDGFL2, HDHD5, HDLBP, HEATR1, HEATR5B, HEATR6, HECTD1, HECTD3, HELLS, HELZ, HEXA, HIGD1A, HIP1R, HK1, HK2, HLA-A, HLA-B, HLCS, HM13, HMBS, HMGA1, HMGA2, HMGB1, HMGB2, HMGN1, HMGN2, HMGXB4, HNRNPA1L2, HNRNPDL, HNRNPF, HNRNPH3, HNRNPLL, HNRNPUL1, HNRNPUL2, HOXD13, HP1BP3, HPF1, HPRT1, HSD17B10, HSD17B12, HSD17B4, HSDL1, HSDL2, HSP90B1, HSPA14, HSPA2, HSPA4, HSPA4L, HSPB1, HSPE1, HSPH1, HTATSF1, HTT, HUWE1, HYOU1, IARS1, ICE2, ICMT, IDH2, IDH3B, IGF2BP2, IGF2BP3, IGFN1, IK, ILK, ILKAP, IMMT, IMP3, IMPDH2, INA, INF2, INPPL1, INTS1, INTS11, INTS14, INTS2, INTS3, INTS4, INTS5, INTS7, IPO11, IPO4, IPO5, IPO7, IPO8, IPO9, IQGAP1, IQGAP2, IQGAP3, IRAK1, IRF2BP1, IRS4, ISOC2, ITCH, ITPA, ITPR2, ITPR3, JAGN1, JAK1, JMJD1C, JPT1, JPT2, JUN, JUP, KAT7, KCMF1, KCNMA1, KDM1A, KDM3B, KDM6A, KHDRBS1, KHSRP, KIAA1143, KIDINS220, KIF14, KIF16B, KIF18B, KIF1A, KIF20B, KIF22, KIF23, KIF2A, KIF2C, KIF4A, KIF5B, KIFBP, KIFC1, KMT2A, KMT2B, KMT2D, KNOP1, KNTC1, KPNA1, KPNA2, KPNA3, KPNA6, KPNB1, KPRP, KRAS, KRI1, KTI12, L3MBTL3, LAD1, LAGE3, LAMA2, LAMC1, LAP3, LARP1, LARP4, LARS1, LARS2, LAS1L, LATS1, LBR, LDHA, LDHB, LEMD3, LENG8, LEO1, LGALS7B, LIG1, LIG3, LIMA1, LIMD1, LMAN1, LMAN2, LMF2, LMNA, LMNB1, LMNB2, LONP1, LONRF1, LPCAT1, LPGAT1, LRBA, LRP1B, LRPPRC, LRRC1, LRRC40, LRRC41, LRRC47, LRRC59, LRWD1, LSM12, LSM4, LTA4H, LTN1, LTV1, LUC7L, LUC7L2, LUC7L3, LUZP1, LYAR, LYPLA2, LYZ, LZTS2, MACF1, MACROD1, MACROH2A1, MACROH2A2, MAD2L1, MAGED1, MAGED2, MAGOH, MAGT1, MAK16, MAP1B, MAP1S, MAP2K1, MAP2K2, MAP2K3, MAP2K7, MAP4, MAP4K4, MAP4K5, MAP7D2, MAPK14, MAPRE1, MAPRE2, MARCKS, MARCKSL1, MARK3, MASTL, MAT2A, MATR3, MBD1, MBD3, MBOAT7, MCCC1, MCCC2, MCM2, MCM3, MCM4, MCM5, MCM6, MCM7, MCMBP, MCTS1, MCU, MDC1, MDH2, MDM4, MDN1, MECP2, MED1, MED12, MED12L, MED14, MED23, MED24, MELK, MEN1, MEPCE, METAP2, METTL13, METTL2B, MFAP1, MFN2, MGA, MICOS13, MICU2, MIF, MKI67, MLEC, MLF2, MLH1, MLLT11, MMS19, MNX1, MOB1A, MOCS3, MOGS, MON2, MORC2, MORC3, MOV10, MPC2, MPDU1, MPHOSPH10, MPHOSPH8, MPP7, MPV17, MRE11, MRI1, MRM3, MRPL10, MRPL12, MRPL13, MRPL14, MRPL16, MRPL19, MRPL21, MRPL22, MRPL23, MRPL24, MRPL28, MRPL3, MRPL37, MRPL38, MRPL39, MRPL4, MRPL41, MRPL44, MRPL45, MRPL47, MRPL48, MRPL49, MRPL53, MRPS11, MRPS12, MRPS14, MRPS16, MRPS17, MRPS18B, MRPS2, MRPS21, MRPS22, MRPS25, MRPS27, MRPS28, MRPS30, MRPS31, MRPS34, MRPS35, MRPS5, MRPS9, MRTO4, MSH2, MSH3, MSH6, MSI1, MSMO1, MSN, MSTO1, MT-ATP6, MT-CO2, MT-ND1, MTA1, MTA2, MTA3, MTCH1, MTCH2, MTF2, MTHFD1, MTHFD1L, MTHFD2, MTIF2, MTO1, MTOR, MTPAP, MTPN, MTR, MTREX, MTX1, MTX2, MYBBP1A, MYBL2, MYCBP2, MYEF2, MYL12B, MYO19, MYO1B, MYO1D, MYO1E, MYO5A, MYO6, NAA10, NAA15, NAA25, NAA50, NABP2, NACA, NACC1, NAMPT, NAP1L1, NAPA, NARS1, NARS2, NASP, NAT10, NAV2, NBAS, NBEAL1, NBN, NCAPD2, NCAPG, NCAPH, NCBP1, NCBP2, NCCRP1, NCKAP1, NCLN, NCOA3, NCOA5, NCOA6, NCOR1, NDC1, NDRG1, NDUFA10, NDUFA13, NDUFA6, NDUFA9, NDUFB4, NDUFS1, NDUFS3, NDUFS8, NEB, NECAP2, NEDD8, NEK9, NELFB, NELFE, NFIA, NFIC, NFX1, NFXL1, NGDN, NGLY1, NIFK, NIP7, NIPBL, NIPSNAP1, NISCH, NKRF, NMD3, NME1, NME1-NME2, NMT1, NNT, NOB1, NOC2L, NOC3L, NOC4L, NOL10, NOL11, NOL6, NOL9, NOLC1, NOM1, NOMO2, NOP14, NOP2, NOP56, NOP58, NPEPPS, NPM3, NR2F2, NR3C1, NSA2, NSD1, NSD2, NSD3, NSDHL, NSF, NSUN2, NT5C2, NT5DC1, NT5DC2, NTMT1, NTPCR, NUBP2, NUCKS1, NUDC, NUDCD1, NUDT19, NUDT2, NUDT21, NUDT4, NUFIP2, NUMA1, NUP107, NUP133, NUP153, NUP155, NUP160, NUP188, NUP205, NUP210, NUP214, NUP35, NUP50, NUP62, NUP85, NUP93, NUP98, NUSAP1, NVL, NXF1, NXN, OAT, OGA, OGDH, OGFR, OGT, OLA1, OPA1, ORC2, ORC3, ORC4, ORC5, OSBPL10, OSBPL8, OSBPL9, OSGEP, OTUB1, OXA1L, OXCT1, OXSR1, P3H1, P4HA1, P4HA2, P4HB, PA2G4, PABPN1, PAF1, PAFAH1B2, PAICS, PAK2, PAK3, PAK4, PANK4, PAPOLA, PAPSS1, PAPSS2, PARG, PARK7, PATL1, PAXBP1, PAXIP1, PBRM1, PC, PCBP1, PCBP2, PCCA, PCCB, PCID2, PCK2, PCM1, PCMT1, PCNA, PCNP, PDCD11, PDCD2L, PDCD4, PDCD5, PDCD6, PDCD6IP, PDHA1, PDIA3, PDIA4, PDIA6, PDK1, PDK3, PDS5A, PDS5B, PDXDC1, PEF1, PEG10, PELO, PELP1, PES1, PEX6, PFAS, PFDN2, PFDN5, PFKL, PFKM, PFKP, PFN1, PFN2, PGAM1, PGAM5, PGD, PGK1, PGRMC1, PHB1, PHB2, PHF14, PHF2, PHF5A, PHF6, PHF8, PHGDH, PHIP, PI4KA, PIAS2, PICALM, PIGK, PIGS, PIGU, PIK3C2A, PIK3C3, PIK3R4, PINK1, PIP5K1A, PITPNB, PKM, PKN1, PKN2, PKN3, PKP1, PKP2, PLCE1, PLCG1, PLCG2, PLD3, PLEC, PLK1, PLOD1, PLOD2, PLPBP, PLPP6, PLRG1, PLS1, PLS3, PLXNB2, PML, PMPCA, PMPCB, PNISR, PNKP, PNN, PNO1, PNP, POF1B, POGLUT3, POGZ, POLA1, POLD1, POLD2, POLD3, POLDIP3, POLE, POLG, POLR1A, POLR1C, POLR2A, POLR2B, POLR2C, POLR2E, POLR2H, POLR3E, POLRMT, POM121, POM121C, PON2, POP1, POP4, PPA1, PPAN-P2RY11, PPFIA1, PPIA, PPIB, PPIH, PPIL1, PPIL2, PPIP5K2, PPM1F, PPME1, PPP1CA, PPP1CC, PPP1R10, PPP1R7, PPP2CA, PPP2R1A, PPP2R2A, PPP2R5D, PPP4C, PPP4R3A, PPP5C, PPP6R1, PRAF2, PRCP, PRDX2, PRDX3, PRDX6, PRIM1, PRKAA1, PRKAA2, PRKAB1, PRKACA, PRKAG1, PRKAR2B, PRKCA, PRKCD, PRKCSH, PRKDC, PRKRA, PRMT1, PRMT6, PRP4K, PRPF19, PRPF3, PRPF38A, PRPF38B, PRPF4, PRPF40A, PRPF6, PRPS2, PRRC2C, PRUNE1, PSAT1, PSIP1, PSMA1, PSMA2, PSMA4, PSMA7, PSMB1, PSMB5, PSMB6, PSMC1, PSMC2, PSMC3, PSMC4, PSMC5, PSMC6, PSMD1, PSMD11, PSMD12, PSMD13, PSMD14, PSMD2, PSMD3, PSMD4, PSMD6, PSMD7, PSMD8, PSME2, PSME3, PSPC1, PTBP1, PTBP2, PTBP3, PTCD3, PTDSS1, PTDSS2, PTER, PTGES3, PTGR3, PTMA, PTMS, PTPN11, PTPN13, PTPRF, PTRH2, PUF60, PUM1, PUM3, PURA, PURB, PUS1, PUS7, PWP2, PYCR2, PYGB, PYGL, QRICH1, QRSL1, RAB10, RAB11B, RAB14, RAB18, RAB1A, RAB1B, RAB21, RAB2A, RAB2B, RAB34, RAB35, RAB3GAP1, RAB3GAP2, RAB40A, RAB5A, RAB5B, RAB5C, RAB6A, RAB7A, RAB8A, RAB9A, RABGAP1, RABGAP1L, RABL6, RACGAP1, RACK1, RAD21, RAD50, RAD51C, RAD51D, RAE1, RAI1, RALA, RALGAPB, RALY, RAN, RANBP1, RANBP2, RANBP3, RANGAP1, RAP1B, RARS1, RARS2, RAVER1, RB1, RBBP4, RBBP5, RBBP6, RBBP7, RBFOX2, RBM11, RBM12, RBM12B, RBM14, RBM14-RBM4, RBM15, RBM17, RBM19, RBM20, RBM22, RBM25, RBM26, RBM27, RBM28, RBM33, RBM34, RBM39, RBM4, RBM5, RBM7, RBMX, RCC1, RCC2, RCL1, RDH11, RDH14, RECQL, RECQL4, REEP4, REEP5, RER1, RFC1, RFC2, RFC3, RFC5, RFK, RFT1, RFTN1, RFX1, RFX5, RHEB, RHOA, RHOG, RHOT2, RIC8A, RIF1, RIMOC1, RING1, RINT1, RIOK2, RIOX1, RIOX2, RNASEH2B, RNASEH2C, RNF2, RNF40, RNF44, RNGTT, RNH1, RNPEP, RNPS1, RO60, RPA1, RPA3, RPAP1, RPF2, RPL14, RPL18A, RPL22, RPL24, RPL26, RPL27A, RPL28, RPL29, RPL32, RPL34, RPL35, RPL35A, RPL36A, RPL36AL, RPL37, RPL37A, RPL39, RPL7L1, RPN1, RPN2, RPRD1A, RPRD1B, RPRD2, RPS10, RPS10-NUDT3, RPS12, RPS13, RPS15, RPS17, RPS21, RPS23, RPS24, RPS27, RPS27A, RPS27L, RPS5, RPS6KA1, RPS6KA3, RPS6KB1, RPS6KB2, RPS7, RPSA, RPTOR, RPUSD3, RRAS2, RRBP1, RREB1, RRM1, RRP1, RRP12, RRP15, RRP1B, RRP7A, RRP8, RRS1, RSL1D1, RSU1, RTCA, RTCB, RTF1, RTL8C, RTN4, RTRAF, RUVBL1, SACM1L, SAE1, SAFB, SALL2, SAMHD1, SAP18, SAP30BP, SAR1A, SARM1, SARS2, SART1, SART3, SATB1, SBNO1, SBNO2, SBSN, SCAF1, SCAF4, SCAMP3, SCCPDH, SCD, SCD5, SCFD1, SCML2, SCN8A, SCO1, SCO2, SCRIB, SCUBE1, SCYL1, SCYL2, SDHA, SDR39U1, SEC11A, SEC16A, SEC22B, SEC23A, SEC23B, SEC23IP, SEC24A, SEC24C, SEC61A1, SEC61A2, SEC63, SELENOI, SELENOO, SEMA3G, SEMA4F, SENP3, SEPTIN2, SEPTIN7, SEPTIN9, SERBP1, SERPINB12, SERPINH1, SESN2, SET, SETD1A, SETDB1, SF1, SF3A1, SF3A2, SF3A3, SF3B2, SF3B4, SF3B5, SF3B6, SFXN1, SFXN2, SFXN4, SH3GL2, SHMT2, SHPK, SIN3A, SIN3B, SKIC2, SKIC3, SKIC8, SKP1, SLC12A2, SLC16A1, SLC1A5, SLC25A1, SLC25A10, SLC25A11, SLC25A12, SLC25A13, SLC25A17, SLC25A19, SLC25A22, SLC25A3, SLC25A4, SLC27A2, SLC27A3, SLC27A4, SLC2A1, SLC33A1, SLC35F1, SLC37A4, SLC38A2, SLC39A14, SLC39A7, SLC3A2, SLC4A7, SLC7A5, SLIT2, SLK, SLU7, SMAD3, SMAD4, SMAD9, SMARCA1, SMARCA2, SMARCA4, SMARCA5, SMARCB1, SMARCC2, SMARCD1, SMARCD2, SMARCE1, SMC1A, SMC2, SMC3, SMC4, SMC5, SMC6, SMCHD1, SMG8, SMG9, SMN2, SMPD4, SMU1, SND1, SNRNP200, SNRNP40, SNRPA, SNRPA1, SNRPB2, SNRPC, SNRPF, SNRPG, SNTB2, SNU13, SNW1, SNX2, SNX29, SNX3, SNX30, SNX4, SNX6, SNX9, SOAT1, SON, SORL1, SOX6, SP1, SP140L, SPC24, SPCS2, SPCS3, SPEN, SPG11, SPG7, SPNS1, SPTBN2, SPTLC1, SPTLC2, SREK1, SRM, SRP14, SRP19, SRP68, SRP72, SRP9, SRPK1, SRPK2, SRPRA, SRPRB, SRRM1, SRRM2, SRRT, SRSF1, SRSF10, SRSF11, SRSF2, SRSF3, SRSF4, SRSF6, SRSF7, SRSF9, SSB, SSBP1, SSR1, SSR3, SSR4, SSRP1, ST13, STAG2, STAT1, STAT3, STAU1, STEEP1, STIP1, STK11IP, STK26, STMN1, STOML2, STRAP, STT3A, STT3B, STUB1, STX7, STXBP2, STXBP3, SUB1, SUCLA2, SUCLG1, SUCLG2, SUDS3, SUGP1, SUGP2, SULT1A1, SUMF2, SUMO1, SUMO2, SUN1, SUPT16H, SUPT5H, SUPT6H, SURF4, SUV39H1, SUZ12, SVIL, SYMPK, TAB1, TAB2, TAF15, TAF4, TAF6L, TAGLN2, TALDO1, TAMM41, TAP1, TAP2, TARDBP, TARS1, TASOR, TASOR2, TBC1D10B, TBC1D15, TBC1D22A, TBC1D4, TBC1D9B, TBCA, TBCB, TBCD, TBCE, TBL2, TBL3, TCERG1, TCF20, TCF25, TCOF1, TCP1, TECR, TELO2, TERF2, TEX10, TEX264, TFAP2A, TFB1M, TFIP11, TFRC, TGFBI, TGM3, THADA, THAP11, THOC2, TIGAR, TIMELESS, TIMM23, TIMM23B, TIMM44, TIMM50, TIPRL, TJP1, TJP2, TK1, TKT, TLE3, TLN1, TM9SF3, TMCO1, TMED10, TMED2, TMED5, TMED7-TICAM2, TMED9, TMEM11, TMEM126A, TMEM165, TMEM205, TMEM209, TMEM263, TMEM33, TMEM41B, TMEM43, TMEM87A, TMPO, TMT1A, TMTC3, TMX2, TNIK, TNPO1, TNPO3, TNRC6B, TOE1, TOMM22, TOMM40, TOP1, TOP2A, TOP2B, TOR1A, TOR1AIP1, TOR1AIP2, TOX3, TOX4, TP53, TP53BP1, TP53RK, TP73, TPI1, TPM3, TPM4, TPP1, TPR, TPT1, TPX2, TRA2A, TRA2B, TRABD, TRAFD1, TRAP1, TRIM24, TRIM25, TRIM33, TRIO, TRIP12, TRIP13, TRIR, TRMT1, TRMT10C, TRMT112, TRMT1L, TRMT2A, TRMT5, TRNT1, TRPS1, TRRAP, TSC2, TSFM, TSHZ3, TSLIG3A, TSLIG3B, TSPYL1, TSR1, TST, TTC28, TTI1, TTK, TTLL12, TUBG1, TUBGCP2, TUBGCP3, TUFM, TUT4, TWF1, TXNDC5, TXNL1, TYMS, U2AF1, U2AF2, U2SURP, UAP1, UBA1, UBA2, UBA5, UBAC2, UBE2E3, UBE2L3, UBE2M, UBE2N, UBE2O, UBE2S, UBE3B, UBE3C, UBE4A, UBE4B, UBLCP1, UBN2, UBR3, UBR4, UBR5, UBXN1, UCHL1, UCHL5, UCK2, UFL1, UFM1, UGDH, UGP2, UHRF1, UHRF2, UMPS, UNC45A, UPF1, UPF2, UQCR10, UQCRC1, UQCRC2, UQCRFS1, UQCRQ, USO1, USP10, USP11, USP14, USP24, USP30, USP36, USP39, USP48, USP7, USP9X, UTP14A, UTP15, UTP18, UTP20, UTP25, UTP4, UTP6, VAC14, VANGL1, VARS1, VBP1, VCL, VCP, VCPIP1, VDAC1, VDAC2, VDAC3, VIRMA, VMP1, VPS13A, VPS13B, VPS16, VPS26A, VPS26C, VPS29, VPS33A, VPS35, VPS45, VPS51, VPS52, VRK1, VTA1, VWA8, WAPL, WARS1, WASHC4, WASHC5, WASL, WBP11, WDHD1, WDR12, WDR18, WDR3, WDR33, WDR36, WDR43, WDR6, WDR62, WDR70, WDR75, WDR82, WIZ, WNK1, WRN, WRNIP1, XAB2, XDH, XIAP, XPO1, XPO5, XPO7, XPOT, XRCC1, XRN2, YARS1, YARS2, YBEY, YBX1, YBX3, YEATS2, YES1, YIF1B, YIPF5, YLPM1, YME1L1, YTHDC1, YTHDC2, YTHDF1, YTHDF2, YTHDF3, YWHAB, YWHAE, YWHAG, YWHAQ, YWHAZ, YY1, ZBTB33, ZBTB5, ZBTB9, ZC3H11A, ZC3H14, ZC3H18, ZC3H4, ZC3H7B, ZC3HAV1, ZC3HC1, ZDBF2, ZEB1, ZFC3H1, ZFHX3, ZFP91, ZFR, ZFYVE16, ZHX3, ZKSCAN4, ZMPSTE24, ZMYM2, ZMYM4, ZMYND8, ZNF146, ZNF148, ZNF280C, ZNF281, ZNF292, ZNF318, ZNF326, ZNF362, ZNF384, ZNF451, ZNF512, ZNF512B, ZNF516, ZNF536, ZNF592, ZNF598, ZNF608, ZNF609, ZNF622, ZNF638, ZNF687, ZNF875, ZRANB2, ZW10, ZYG11B, ZYX
